Gene lists read by software from the paper's tables and supplementary files (Rummagene). Names were converted to human gene symbols, whatever the organism studied; row order is not kept.

Genes (62): RPS9 ARPC2 SOD2 ACTN3 HIF1AN GYPC ADSL DGAT2 CIDEA GTF3C5 SCPEP1 ACOT4 APOE CTSH IVD PNKD CTSC H3C6 NUDT7 SLC48A1 PSAP CST6 HECTD3 CD83 MTHFD1 BSDC1 UCP3 SYNGR2 SEMA4D ECI2 BAIAP2 MTRR PREPL UXS1 SMYD2 NNAT CRAT BRD2 IDH3A RHOBTB3 LGMN H1-3 MGST2 CCS PAK1 STAC FADS2 SSR1 PGAM2 RNF144B ASNS CCN2 TEAD4 MYH8 PPP1R3C PLA2G7 CASQ2 EMP2 EMG1 JTB KAT8 PHKG1
Column: 12711_2020_579_MOESM10_ESM.xls-Sheet1-Unnamed_0
Caption: 63 genes that were identified by both cis-eQTL and ASE analyses (see Additional file **10**)  Additional file 10: Table S9. Overlap between eQTL analysis, ASE analysis and candidate genes

Genes (31): NPNT SOD2 GRK3 DYNLT1 ABRA NR4A1 SMIM3 NAT9 MTRR GPC1 NTN4 CACNA1S LGMN SPECC1 RSL1D1 KLHL40 METTL22 ZFAND2A SDR39U1 CAV3 CCT8 ZFAND2B GMPR TRIM54 PLA2G7 ACTN3 PYGM RRP7A CCN2 HUS1 ANKRD10
Column: 12711_2020_Article_579.nxml--Gene_name
Caption: traits, we analyzed the correlation between trait phenotypes and gene expression levels. Among the **1**  The overlap between eQTL analysis, ASE analysis and correlation analysisSNP_idHUS1mean_HSPECC1mean_BMETTL22ZFAND2BPYGMENSSSCG00000009631ABRARSL1D1CAV3mean_LGMPRNTN4GPC1TRIM54pH_24hLGMNCACNA1SENSSSCG00000020808MTRRCCT8ZFAND2ARRP7ASOD2ANKRD10SDR39U1PLA2G7NAT9NPNTGRK3SMIM3ACTN3NR4A1CTGFDYNLT1KLHL40

Genes (1756): ZNF282 WDR1 PSMG3 ORAI2 APOLD1 LAMB3 PPIC CYB561D1 RAMP1 THAP9 NEU1 BICDL1 GUF1 SLC25A5 CHCHD4 HACL1 KCNE3 VMO1 ZNF385A MREG YIPF1 MOB3C FIG4 STK26 FGGY TDG ABITRAM SPAG1 CHST11 SH3BP2 PANK2 TIMELESS KAT8 LRATD1 VIT SLC16A8 GSTK1 P2RY6 GPN1 NRIP3 POFUT2 HYKK PUDP WWC3 NCF2 AKAP6 SLC36A2 NDNF AIMP2 SDCBP2 GRHPR ENG POP4 MAPKAPK3 EDEM1 PLCD1 TMEM143 TUBA8 ZNF622 GYPC NANP ARL2BP RPAP1 APIP CACNA1S ALDH3B2 METTL24 LBH TP53I11 PTPMT1 TTC4 HDAC1 NEURL2 TSPO CLEC12A ARIH2 CST6 TOGARAM2 HRH1 DVL1 DHTKD1 ARHGAP36 POMT2 LINGO1 NUP133 RIC3 ANO10 UNC45B SMIM12 NPTX2 DONSON GRTP1 TASP1 TM7SF2 GTF3C5 PCBD1 TOE1 UQCC6 SLC48A1 ZNF513 INTS6 CMBL GUSB SLC47A1 TOR2A POP7 ZFYVE28 STAC SAYSD1 MRPL37 SCN2B C1orf74 MTG2 HPSE FADS2 PYCR3 CIB2 EMP2 SENP7 VPS16 COL22A1 EPB42 POC1A RBM38 TAP1 ZNF473 RAB5A AKR1A1 TRMT44 SELENOF SUMF1 BFAR NAAA UBE2L6 NUDT13 VPS35L DNAJC27 GHITM DYNLT1 ART3 UGGT2 HUS1 TTF1 HPCAL1 TRPV2 TXNDC12 KRT8 CDC14A KYAT1 RNF43 GNAZ COMMD3 ZDHHC14 AMPD2 ATP5PO ABCB6 OTULIN PTK2B ARL9 SLC9A7 PYGM HAUS6 TXNDC17 FUT2 XPO5 BRD2 SPON1 DACH1 PREPL TLR3 PRPS2 HFM1 HINFP NLRP6 MEMO1 PLA2G7 LRGUK SNX21 XRCC5 FLVCR2 FZD10 PRKAR2A MTHFD1 TM6SF1 NOS2 ACCS DDAH2 PIGZ GOLM2 PSME3IP1 RNF216 GGA2 LARP4 EML2 PLA2G4E CSKMT SHB GPR35 ING5 LONRF2 HEXIM2 MAOB UXS1 GGCX CFI GLB1 RNF170 CKS1B CT55 PSMD5 CCM2L LRRC51 TCP11L2 USH1C FANCC ODF2 DOK5 SLC6A1 SEMA4D CLDN7 TRIM55 GSS HID1 CAMKK1 DCTN3 PSMB10 ST6GALNAC2 EIF3F ARNT2 TDRD3 IDH3A OSBPL6 AIRIM VPS41 XRCC6 RGS7 ASPM CAPN5 RBFA OPTN KLHL30 CDC25B AGT HSF2 HADHA TMEM61 CLSTN2 CERS6 RNPC3 GPRC5D CDK9 PLEKHB1 C8orf33 FAM131B GNAQ A2M PLA1A CTNNA1 NUPR2 ADAT1 CKAP4 NMNAT2 GIMAP7 SLC45A2 LGALSL FAM20A THADA HPX SLC39A4 MMRN2 TSPAN15 TACC2 EIF3I ENTPD6 AMPD1 ZDHHC1 NSUN3 NEK3 ATRN CX3CR1 NANOS1 KCNH2 KCNAB2 RAD51B MOCS3 CCNE2 DPT TM4SF5 DYNC2LI1 SDHAF3 RNLS RBP7 GJA8 PNKD MYRIP ERG28 FBLN1 STK35 AGTRAP SCPEP1 CCRL2 SCAND1 PRSS56 PDZD9 ALDH4A1 SLC37A1 IGFBP2 RIGI FZD9 RPS3 NOD1 LIMK1 MGST2 ZNF862 GOLM1 PHKG1 CRYBG3 SLC4A11 NT5DC1 FRRS1L PIK3R4 SPC25 NUP43 SAMHD1 ADCK1 GTSE1 BCDIN3D MRC2 MAP4K2 ZNF385D PHF5A DEPP1 H2BC5 RNF217 SLC19A2 MPP3 HSPBAP1 SYNGR2 CYTH4 SPINT2 COX5B SAMD12 FSTL1 MAOA RDH5 PLEKHD1 SPOUT1 ENOX1 PTGR1 RBM4 ZNF704 LGMN ZFAND2A SMDT1 NAT9 GPATCH11 NMNAT1 STEEP1 RNF139 THAP1 COL6A5 QSOX1 PRDX5 NAALAD2 MPP2 KHDRBS3 PTPRE KCNK7 PLEKHA3 ASRGL1 GTF2B SEC11A GLE1 COL8A2 SPEF1 MDGA1 ADAM33 CYP21A2 KRT18 MAP1LC3A APOE TGFBR1 FLRT3 HOXA10 RSL1D1 CCDC146 SECISBP2 UMPS TAF1C GALNT2 RARRES2 YEATS2 PIGP PHYH SLC39A7 C8orf34 MRPL48 PHF20L1 CLCF1 USP12 UCP2 ADHFE1 AMACR CALML4 MRPL16 TTC27 INTS10 RFESD POLDIP3 UQCC3 TCN2 HNMT CHP2 NFX1 TNFRSF19 RRP7A KCNC4 NUDT6 CHN2 MT4 EPB41L3 MRPL24 SH3YL1 WASHC5 CNKSR3 SLC10A4 STXBP5 JTB MARK1 CCN2 CHLSN TTC39C TRPT1 LDHD CRADD RPS21 DDB1 NEK8 NFE2 THBS2 MAPRE3 NXPE3 FCN2 TIRAP CABP7 ADH5 CHADL RRP36 DDX60 ELP5 TMEM74 MATN4 RIPK2 CIT GRK3 AARSD1 HAAO CCDC157 PRDM4 CYP27A1 BMF UCP3 MKRN2 ECI2 TMEM176B MAMLD1 PDE7A LAYN ZFP57 OCA2 GCNT3 HTRA4 GPC4 FOXRED2 UNC93A NSMCE1 SMCO1 MANSC1 FREM2 TMEM138 PRMT7 LRTM1 C2orf68 KHK DOC2B ZNF394 TGIF1 SVIL SIRT5 ERMAP TMTC1 EXOSC2 LAMC2 ELMOD1 PNISR ANKRD10 MAST4 SCUBE1 SAAL1 MMP24 GNB3 ABT1 LIPT2 CTSO TAMM41 CCDC142 SCLY NADSYN1 COL7A1 SPRYD4 H1-3 CELA2A PAXIP1 TLNRD1 PLOD1 UBAC2 ANKRD54 PDE8A ADSL MUSK PTPRJ COG1 ANKRD61 ANAPC15 FAM151B PLVAP GCLC CALR3 TCEA3 ZSCAN25 PARP12 DNAJC1 HECTD3 RPS9 UBQLN4 ASAH1 TIMMDC1 ASPNAT PSMB9 LFNG MBP SLC1A3 HLCS ZNF326 MAFK MANBA PCGF2 CHST3 GAN ERGIC3 NRK SLC25A33 MED28 CNNM2 CEACAM20 KCTD16 TRMT2A ESD VASH1 MTHFR APLP1 MICU3 RITA1 FBXL7 CYB561A3 HIGD1B RASGRF2 SMARCA2 CRAT TRIM68 RPL30 GSTA4 NAGA ANKH EMC1 TANGO6 NTF4 TMEM134 FANCD2 TMEM98 PPA2 PCK1 FNDC5 CHST7 ARL10 P3H2 AGO2 SGCA SPRYD7 ZCCHC24 MCAT CFAP90 KRT10 PFN2 FAM110C GAREM2 SERPINA1 BAIAP2 SAP18 PAOX RBP5 DGKH B3GAT2 P3H3 PLA2G10 ABCC9 VPS52 LIMS1 GPD1L IREB2 MAP3K7CL IL17RC TSC22D1 RPAP2 MYO7A MLPH IVNS1ABP PFDN4 HS1BP3 CYP4B1 AGBL2 GPC1 TSEN54 ALS2 HROB IFT172 FGF1 TMOD1 FBXW4 NCF4 VMA22 RECQL5 XRCC2 HOXD3 ZNHIT2 ABCA1 CASP7 RTRAF S100A2 ANKRD33B TMEM267 GALNT15 AP5S1 BUD23 CBR3 EPHX1 FUOM LIPC CPNE2 VAV2 MYPN UBE3C SLC25A24 NTN4 ASCC1 ADAM23 SH3BGRL2 TBC1D25 MTR TSPAN31 APMAP MYH8 TYW3 NTMT1 BLOC1S1 SERHL2 CA14 ZNF691 ANO1 POLR1E LRRC20 SLC25A34 CDK17 PRR19 PIGY ANAPC5 SOX11 OVGP1 ZNF784 AMZ1 CYB5A MOG TSPAN6 CNOT1 RALGAPA2 CHMP4B DRD2 MXRA7 MRPL13 FMN1 SETDB2 PTER SMARCAL1 CDK18 PPIH OSBPL1A INPP1 FOXRED1 LYRM1 OTUD5 DNAL4 PIGB PPME1 SHISA2 GPANK1 NPR1 SPON2 MIIP POLR3D BAALC GTF3C2 HIF1AN BLOC1S5 CCDC134 SIX2 AVPR1A PROSER2 MTHFSD NEIL2 PTDSS1 ARSB ARHGAP45 TMEM132A SORT1 ERCC3 PAQR8 LRRC75A PEF1 AGMO CLCN4 GLDC NAXE LRRC66 PICK1 MFSD6L NQO2 NSFL1C DTX4 HSD17B8 PCDHB7 CYP2B6 ANXA11 TCAF1 MTUS2 DNAJC15 EPHA1 TFEB B3GALNT1 SCARB1 ATPSCKMT RAB15 VIPAS39 PPARA PNCK PYROXD2 QDPR ZFYVE16 ERAP1 ZYX DBI ACOT13 PXDC1 GNA12 CLEC1A DLD QTGAL PTPN18 TMC7 DIPK2B TTC7B C22orf39 RIOX2 DLST ISOC1 BNIP3L KCTD3 RASSF10 LGALS12 SRP68 TTC21A SF3B6 PFKFB4 SKA3 PRSS8 NAT10 USP30 SPSB2 HTRA3 NRN1 NOP53 COG7 DHRS13 CACUL1 ATRIP BMX AK8 PSAP CLYBL DTX2 SSC4D FIGNL1 NEK2 KBTBD7 RRP9 ULK2 TMEM252 CCDC28B CCDC81 NAPG CRYM MS4A7 CBFA2T3 IVD PRADC1 PUSL1 IL17D DHRS11 WDR3 ACP2 PPP3CC SNX24 ENKUR PPP1R14B INTS1 NSMAF NTPCR AKIP1 SH2D7 NOM1 ABHD5 HCRT PRDX3 EFCAB8 BEND6 COMMD10 TDP2 PPP1R14C MAD2L2 VAMP5 C5orf22 CTSW MRPL49 PLBD1 NAPB SERPINE2 UBE2G2 RHOBTB3 RELT CCDC106 NCAM1 ETV6 ZNF232 PCCA TPRG1L CHGA DPCD CACNB2 SLPI LTA4H MICALL2 FGF11 GREB1 CCNDBP1 RAC2 CZIB ASCC2 LPIN1 UBE2O MYMK HOMER2 SYT9 FBXO6 CTSH CCT8 BAG2 PDIA6 RHOBTB2 MRPL10 EVC VMA12 EPHB1 LVRN PSMF1 NQO1 BPHL MED14 CTSC COL28A1 LPIN2 CRHR2 GMPR GATM CENPM TMEM69 NGLY1 RTCA KIF2C AKAP7 RTCB DMAC2 ERCC5 MTERF3 RNF166 SAMM50 GAL3ST3 TBC1D13 ALKBH3 PPP1R3G SLC25A39 PIM2 SLC17A5 CUEDC1 CD82 ACOX3 MTERF1 CIAPIN1 CASQ2 POLR3E LYSMD2 SMAD9 ZFAT CYGB PDXDC1 SYAP1 CDK3 MICAL2 EPHB4 SLC52A3 CFAP418 DDIAS GDE1 ATP23 GPX2 PTGES2 OGFRL1 REEP4 CGREF1 RPP21 OXSM IQCK RNF135 PPP1R36 PRMT6 SANBR METTL21C ADIG SORBS3 SMIM20 ITGBL1 EFHD1 HRAS EIF3L TMSB10 PSMB6 LTAP1 GFAP CHST1 KCTD21 SMARCA1 CLCA2 HTR7 NTNG2 GIGYF2 EIF2B3 PAMR1 POLR2I CENPS GRIFIN ZNF3 ZNF275 DCXR SCRN2 PHF10 DPH5 TRIM47 NR4A1 TMEM40 MBTPS1 CTSA ACAD10 SRR DGUOK ALOX5 KBTBD11 TNFAIP6 HDGF TPST2 H6PD ANKRD34A CYB5B ACAD9 BTBD3 MYO10 DCAF10 MAB21L1 BLVRA ART5 GPX1 TMEM139 CENPN MED19 CAPN10 DENND2A SETD4 CD93 ASNS KCNG2 CDKAL1 KIF17 SH3BGR ERMARD SLC3A1 REV3L LGALS8 RPP25L VPS18 SLC5A4 ART1 LRPAP1 TP53INP1 FRRS1 PEX7 AKT3 POMGNT1 TIMP2 EIF1B SH3RF2 FADS1 CHCHD6 APP CDC16 S100A14 SNU13 BDKRB2 TRAF3IP3 ZNF518A GPER1 L3HYPDH TBCC ITPA PIGT TSEN34 CIZ1 GGACT VHL SORCS2 DNAAF5 KDM8 EMG1 FAM78A PRRT4 DUSP23 ZNF132 CAV3 PITPNM1 CCDC149 COL11A2 PIR ETV4 GART IRAK1BP1 HEBP1 XRRA1 MVP SNCG MRPS11 ATOX1 WDR81 HOXD9 METTL23 FOXJ1 KIAA0930 ARMC9 PPP2CB CLDN1 TFE3 NPNT MAP4K4 TJP2 OLA1 MRGPRF PCMT1 GCNT2 SIRAL2 RNF121 CES3 ABHD17C LTBP3 MYF5 SENP1 ZNF710 OSM SUV39H1 CFAP157 RSPH3 SATB1 CRABP2 CAND2 CSTPP1 ECRG4 CCDC69 PARP3 SIRAL1 MXRA5 PTN IDH3B PLP2 TUSC3 CXCL14 PAK1 NUP37 MAT2B ATIC IFI44L DFFA OSBP ARPC2 PNMT ADORA2B SLC38A3 MAST2 FRAS1 ZNF619 FAM89B PRICKLE3 LONP2 DPH2 FAS DNPH1 NUDT7 CYP26B1 NDUFS1 EVC2 MED10 ABCA13 MTURN NCS1 SYNRG MUC5B GLI3 DRC3 GSDMD COMTD1 CHRAC1 MSH6 STMN4 CD83 CHAC1 INMT ENPEP REEP5 SPACA9 GSN DCBLD1 BCAR3 KMO ATP6V1G1 KLHL40 SPECC1 SUSD2 KPNA3 DNAJC24 CD52 MED27 LOX GRM2 MCUR1 EHBP1L1 LAMA1 NES ACP4 SURF1 LYRM4 MGAT3 HEMK1 ZDHHC24 NIM1K ABCA9 TTLL12 RCBTB1 BNIP3 IMPA2 SRPX2 EFHC1 SIAE MS4A2 KIZ P2RY2 DHCR7 TRAF4 TDRD7 USP9X TRAPPC6A MOSPD3 CCHCR1 TMEM117 CPEB2 DCUN1D5 CPXM2 KDM6A EFR3B HDHD5 PPCS CCS ST6GALNAC4 MYH7B PTPN3 IYD ITGA9 MCC CDC45 EVA1A RENBP REXO4 CYP39A1 DCAKD CAPS OXNAD1 ELP4 ALS2CL PHF24 CAMK2A CDCA5 TLL2 KLHL18 ACOT4 NDUFS8 IRF2 ARHGAP12 P4HA2 EMID1 MMACHC MIPEP DYNC1LI1 FASN PI4KB TCEANC EPPK1 BEND3 SUPV3L1 MTSS1 KMT2C B3GAT3 CDC26 STXBP3 PARP4 SSR3 DRG2 PNPO RADIL THSD7B CARS2 ECHDC3 LHFPL3 DNAH11 ATP6V1E1 LDAF1 SLC29A2 TAF1A IGHMBP2 WDCP SYTL3 RHNO1 CNOT8 A4GALT ZNF571 PKP1 TCTN2 ACBD4 CLNS1A SNF8 LSMEM2 C1RL AK5 FNDC1 RASD1 PKDCC MYOZ3 ALDH5A1 MSL3 ARL16 CHST15 SACK1G LAMTOR2 NHERF1 KCTD4 MSMB SERPINB6 RPH3AL SLC25A26 CYSLTR2 ALAS1 RNF144B ADAM17 TEFM CLN6 RASL10B UTP25 SIRT3 DTNBP1 GRID1 SRGN HOXA3 TTC38 TP53RK SH3BP4 SMYD2 BYSL DNAH9 SPINDOC CPXM1 DISC1 ZMIZ1 TRUB2 AIFM2 ADAMTSL2 B3GAT1 NIPAL2 SLFNL1 RDH16 LHPP MTRR VARS1 ATP5PB COQ4 TMEM201 NIT2 DHRS1 WDR46 ANPEP VDR PCDHGB5 PPP1R3C METTL27 TOM1L1 ATRAID SEMA4G LRRC8A PROCA1 IFNGR2 GET3 TIMM9 C1QC PITX2 THEM6 LLGL2 EXOC7 STAT5B URM1 PREB SDR39U1 GPR31 SLC7A5 SMIM3 DNAJC28 ST6GALNAC6 TOPORS NDUFAF6 IL10RB COA4 KCNQ5 COQ6 LRRC30 MKRN2OS LZTS3 NOC2L UPP1 PAFAH1B3 HMCES FSD1L UQCRC2 DDRGK1 CHST2 TSKU PROSER1 SNX19 CD4 CDIPT SIPA1L2 PBLD ZFAND2B MON1A EFEMP1 C1orf53 MVB12B TRAM2 AOPEP CHST10 H3C6 TOR1A POU2AF3 PTPRCAP UBE2V1 FAM89A CLTRN UMAD1 SCCPDH IL13RA2 ADIRF TAGAP CASKIN2 RB1 TBC1D1 GSTM3 MTRFR PANX1 EYA2 EMC6 PARN ADA SCAMP3 GPR146 CYP51A1 NNAT RFC2 ABRA SCN3B LSMEM1 CHAD F5 LYPLAL1 HNRNPR IL6R MVK DLX4 BCKDK SF3A1 KIAA2013 LRP2 CUL9 TXLNG SERINC5 PPP2R5E WRN ATP8A2 CRYZ SLC25A45 LSG1 ZC3H13 MTNAP1 ACOT8 ST7L PDIA5 HCK NECAB2 TIMP1 POLR2G TBC1D7 RGL2 RPS6KA2 ROM1 THUMPD2 SLC7A6 GBA1 SPTBN4 GALNT12 GSK3B ZNF133 TMEM183A DRC4 JOSD1 CCDC89 MYCBPAP PROM1 MPST SYNC TRIM54 FRMD3 MBOAT2 HIKESHI APRT RAP1GDS1 RAD1 TTC12 LRP5 ENPP4 IL16 HTATIP2 RPL7L1 NELFCD SSC5D DRC8 ULK4 FMO2 PSMA5 CCDC122 AARS2 ALG14 ACE TMEM126B FNTA ASIC1 ALDH2 WDR83 ILK CERCAM HS3ST5 POLR1C PLEKHF2 CYBA PDK3 CD247 THYN1 PIGL BCAP29 LAP3 TRAK1 HEATR1 ITGB8 JADE3 TSPAN18 MBOAT1 RXYLT1 SON RUNDC3A IFT22 ECHDC2 PHLDB1 NXN DUSP28 ALAD ELF4 ARL6IP1 ZNF614 CLPB UNC5CL TEX264 ACTN3 IL13RA1 TRAPPC4 HSD17B14 CABP1 ALKBH1 GSTO1 DIRAS2 NUDT16 TARS2 WDR62 ENGASE NIPSNAP3B PMVK MRPS23 CSE1L TMEM97 CASP6 H2BC21 ATF6 MRAP2 CH25H BOC TMEM63A COX19 PPM1L ANGPT4 LRMDA NKD1 RHOF TMEM51 RFC3 SC5D DCLRE1B ABAT ECE1 DTX1 DHDH PRIMPOL SSR1 ROBO2 TEC ZBED2 BORA E2F6 ADSS2 GRWD1 FARP1 PLOD3 VPS26B PLPPR4 HLA-DOB TXNL4A TMX2 CPNE8 NIBAN2 TMEM214 FASTKD3 ST8SIA2 ACTR3B NGFR PTGIR BSDC1 TEAD4 SIM2 ATP6V1F CDK5RAP3 KBTBD12 CCDC102A MRPL45 PCDHAC2 CDC42EP1 PAAF1 KDM2B TMEM42 ADPRH FBXO48 GINS3 CA13 CIDEA GTF3A APTX H2BC3 RAD18 CDC34 ZNF251 CILK1 MAPK4 DGAT2 WIPF3 NAB2 GPC3 GORASP1 TUBGCP2 MTIF3 TSPAN11 IQCC ETV2 AGPAT4 ESPL1 UBOX5 PRIM2 DENND1B EIPR1 MUL1 CRCP HPS1 PGAM2 VPS26C ZNF662 CHRNA9 MCUB SHTN1 COQ8B CCL26 SRCIN1 RGMA DZIP1 ICA1 ACKR3 STARD10 P2RX7 D2HGDH CTXN3 FSD2 CNOT10 MCM10 C10orf143 VPS28 ALDH1B1 SELENOM ARHGEF37 RBAK MOCS2 BCL2L15 CTSV RAC3 NEFL RBKS GPR157 C1orf115 NOL7 CIAO2B C2 PRR16 NRSN1 SLC15A3 TMT1B F3 MANEAL ZNF75D RAP1A CR2 CHRNE ITPR1 USP18 SOD2 EMC9 CDH5 FARS2 TKFC RAB6B EP300 ZFYVE26 PARP2 FOSL1 ANKRD39 OXTR NDUFB9 GGA3 PDHX COQ2 HYAL1 WSB2 CLTB CHST9 CD44 CEACAM16 TRIM5 AP2B1 TCHP FLI1 GBGT1 SUSD1 HCN1 SRRT PDPR WDR74 TP53I3 SGSM2 RYR3 ITGA7 CADM1 BDH1 TOPAZ1 FRMD8 TARS3 SLC9A9 MME MATCAP1 PGAP2 DDX52 DENND11 ZDHHC2 BRWD1 ABCA5 CACNG1 METTL22 CEP63 IFNGR1 LRRC1 VWA7 MUS81 PLGRKT GRM4 SEC23IP RBM39 ACSF2 COG2 UST AKR1E2 CCDC68 SMOX RND3 OTULINL NDUFA10 PEX12 TAS1R1 BOK
Column: 12711_2020_579_MOESM2_ESM.csv--Gene_Name
Caption: q-value ≤ 0.05 (red dots on the diagonal line of Fig. 1b), corresponding to 719**2**  Additional file 2: Table S2. Identified cis-eQTL

Genes (335): ASPM SLPI HLCS CDIPT MRPL45 BFAR CENPN ACOT13 TBC1D25 GRIFIN GPANK1 CSKMT CMBL UBOX5 TMEM98 GBA1 CCDC146 NRN1 MRPS23 DRC3 SSR1 PEX7 SH3BGRL2 MRPL10 TP53RK RAD1 LHPP NXN DNAJC27 NDUFB9 PAAF1 LRRC20 DPH2 UNC45B PDZD9 NRIP3 PAOX KCNK7 PARP4 NAXE SLC45A2 GATM KLHL30 OCA2 CHST10 NUDT13 HLA-DOB SLC47A1 SMDT1 ZNHIT2 SIAE SAP18 ZNF619 SPINT2 E2F6 WDR83 ETV2 GPC3 SAYSD1 LRRC8A CACNA1S EPHA1 XRCC5 SLC5A4 ACOT4 CYP2B6 SLC37A1 IMPA2 B3GAT3 GPX2 ATP6V1F CIB2 SELENOM GGACT PARP3 MSMB QDPR CYP39A1 RNF43 C22orf39 ALDH5A1 TFE3 METTL27 MRPS11 ALKBH3 RAP1GDS1 CTNNA1 EVC2 EMP2 NPNT METTL22 FBXW4 NUDT16 EMG1 FADS2 TPST2 MGST2 LRP2 CD44 DCTN3 NUP133 ASRGL1 ICA1 SAMD12 SIRAL1 ARL10 PUDP ART3 LPIN1 CTSO GTF3A NIPAL2 TTC12 TRIM54 RBFA ACAD9 CLTRN C8orf33 THYN1 RELT NELFCD NHERF1 ALDH3B2 DOK5 ASCC2 RXYLT1 POLR2G SLC25A39 OVGP1 RDH5 FADS1 LAYN POFUT2 KBTBD12 GRHPR SERINC5 ERCC3 BLVRA AGBL2 HPSE GSTA4 SDR39U1 PAK1 AP2B1 ZNF232 VIPAS39 D2HGDH REEP5 LSG1 RBP5 WDR81 RASD1 PDXDC1 RYR3 S100A14 TMEM139 IFNGR2 PLEKHB1 SMIM3 CLDN1 CDK9 LZTS3 COG2 LAP3 UBE2O COQ6 ITPA MEMO1 HCN1 PLA2G10 CFI SYTL3 CLNS1A SYNGR2 SCN2B USP30 TMEM69 DMAC2 RPP21 PHKG1 CA13 P3H2 MUS81 B3GAT1 DIRAS2 TDP2 PIGP HPS1 CD247 DHCR7 HTATIP2 C1RL AGMO MRPL48 WSB2 CDC25B PRSS8 PSMB6 ZNF132 PFKFB4 CRYM MPST FAM110C CKS1B DHDH SH2D7 SMAD9 HSD17B8 SSC4D DNPH1 HRH1 CDK3 MCUB EIF1B FCN2 GSS DLX4 MED27 DNAH9 EVC MMP24 PYCR3 SUSD2 SCRN2 ATPSCKMT DHRS1 MMRN2 H2BC5 TM7SF2 MED10 LRATD1 KCNQ5 PCK1 SCLY GSTK1 CDK18 PEX12 MYCBPAP ST6GALNAC6 NNAT TMEM97 PRADC1 BCL2L15 TSPAN15 RHOBTB2 DCUN1D5 EFEMP1 ADSL COL11A2 ERAP1 SLC48A1 CTSC CELA2A EXOC7 ASNS NEURL2 P2RY6 VPS28 ALDH4A1 BPHL FRMD3 IGHMBP2 CCDC149 RPS6KA2 LRRC1 LDHD AGTRAP TSPAN31 RSPH3 PTN MXRA7 GPX1 C1orf74 NOM1 GJA8 CEACAM16 AIMP2 CAPN5 PHYH NSUN3 CENPS CLEC1A PAFAH1B3 MS4A7 H2BC21 HECTD3 TM6SF1 ATIC CENPM SPECC1 NECAB2 CHRNA9 RBP7 AIFM2 UQCC3 ENPP4 CCDC69 RDH16 CIT HUS1 NEK8 PLA1A THBS2 SLC6A1 PNPO TIMELESS MAPKAPK3 SPAG1 TEX264 COA4 TMEM183A IL13RA2 OSBPL6 VARS1 ATP6V1E1 FBXL7 FRRS1L DZIP1 CCDC28B DUSP23 ZNF622 DENND11 CTXN3 MCAT PUSL1 OLA1 SHB ABAT ECHDC3 ERG28 ASIC1 PRPS2 CLN6 WDR1 P3H3
Column: 12711_2020_579_MOESM5_ESM.csv--Gene_Name
Caption: 378 had both significant cis- and trans-eQTL on the same chromosome (see Additional file **5**)  Additional file 5: Table S4. Common associated genes between cis-eQTL and trans-eQTL

Genes (696): MTPN SYNGR2 MMRN2 DZIP1 JPT1 DMP1 IMPA2 METTL27 LDHD CCDC28B HCN1 TM7SF2 ENPP4 MAP3K8 TDP2 CACTIN ZNHIT2 HDAC3 C1orf74 RBP7 RUBCN DHDH GSTK1 CUX1 WDR6 DOCK6 MMP24 VGLL2 TP53RK CENPN CTSD MYCBPAP CMPK2 SLCO2A1 ACAD9 HSD17B8 DHPS H2BC5 HTATIP2 GATM LXN SGSH PAK1 SYTL3 SLCO3A1 KBTBD12 ERCC3 TMT1A SPN SUPT6H ALDH4A1 VARS1 KCP EML3 COQ9 SUSD2 G3BP1 GPR156 EFEMP1 CLNS1A PSMB6 SULF2 AASS SELP ERG28 MCUB FRMPD4 RBM14 ATP6V1E1 NDUFB9 FYN AGBL2 IL11RA CTXN3 RPS4X PAAF1 TMEM183A USP30 FBXL22 MRPS11 IL13RA2 BZW2 PHTF1 SERINC5 ADCY2 AIMP2 RDH16 SMDT1 TMEM216 C19orf81 TMEM69 POFUT2 PLEKHB1 OVGP1 NFKBIE RASD1 LIMS2 EPHA5 EMC8 MASP1 MDFI HSP90AA1 ITGB1 HLCS TNFRSF1A COL6A2 CA13 RELT MGST2 CDC42EP4 NUP133 UTP20 SLC39A1 PGAM1 NALCN MLXIPL WSB2 CD99L2 CHST10 RANBP1 SH3RF3 SPINT2 C9orf78 UBQLN2 PIGP SPECC1 GATA6 EMP2 UBL4A GPC3 ART3 C1orf174 HEYL DUSP23 BBS12 QDPR TPM4 SULT1A3 SLC37A1 GJA8 SNRNP40 PPL WDR1 NEURL2 CACNA1S IGHMBP2 RUVBL2 SYNE4 DLX4 DUSP12 RYR3 SAYSD1 KCNK7 RPP21 PLEKHA6 HECTD3 KLHL13 NHERF1 ZNF280B DNAH17 EVC2 HOXA4 C22orf39 TIMELESS CREB3L1 TP53 AAAS RNF43 RXYLT1 SH2D7 PSMB2 GDI1 MAP3K3 C1R ST6GALNAC6 ASIC1 UCK1 PARP3 PDSS2 MGA HIF3A S100A14 SRI DHRS1 PRPS2 DLL4 COLGALT2 PEX7 OGFOD2 DENND2D PDXDC1 RAD51 ARRDC1 CKS1B HPSE ARFIP2 BCAS1 EAF1 FBXO39 LAP3 SCAI LRP2 VASP CDC25B S1PR2 ADSL ASB6 SMAD9 CTSO ATPSCKMT TBC1D17 STMN1 E2F6 KCNQ5 IFT140 GRHPR SLC35C1 CYP2B6 SF3A2 PMPCB NCOA5 ADAMTSL4 BCL9 PUSL1 ATP6V1F NUDT16 DIRAS2 THTPA PTCD2 LYPLA2 CLP1 HPS1 PODXL2 KPTN XRCC5 EHHADH PTGS1 CD180 ADPGK RBFA PFKFB4 UNC45B SLC25A39 AGTRAP UNC5A DCTN5 RCAN1 CSTB ACOT4 OSBPL6 LRRC20 ARHGEF10 MXRA7 COA4 CCDC146 AIFM2 GAS2L3 SLC6A1 SAP18 FHL2 SSR1 SCLY TSPAN31 PALM EXOC7 DENND11 COL1A1 CDK3 PEX26 FBXW4 MYDGF CAPN5 CDCA3 ACOT13 CRYM ZNF132 RIPPLY1 BBS9 GGACT CKAP2 COA7 BANF1 SLC26A6 ZNF396 CLEC1A ARFGEF2 SERPINE1 DCUN1D5 DCAF15 CHRDL2 HIPK4 EFHD2 MTA2 BRF2 MRPL48 MRPL10 MS4A7 TMEM35B GALNT18 IKBKB ZNF622 NAXE SELENOM METTL22 COLGALT1 CIB2 NRN1 TMED8 THBS2 PYGL CAMK1 LRRC8A PHKG1 CTSB LARS2 NRIP3 ENPP1 NECAB2 MSMB MIER2 SMIM3 PACS2 SLC5A4 SLC2A6 NEK8 TAF2 MAVS DCTN3 MRPL45 CACNB1 CDK18 SSC4D HRH1 TLR4 ASCC2 DNAJC27 PARP4 CDK9 PIEZO1 RAB34 SCARA3 CCDC149 CD37 ADCY3 CAP1 MCMBP L1CAM FXR2 SLC49A3 HP1BP3 CELA2A UBE2O FOCAD PHACTR4 GPX1 ZNF232 MAP7D1 GUCD1 GIT1 LITAF SLC45A2 CD247 CCDC86 UQCC3 LRRC1 EMSY LZTS3 B3GAT3 FAM180B SLC31A1 BAG5 FBXL7 DYNLRB1 PLPP1 MAZ GAR1 CLDN1 CD44 SDR39U1 VMP1 GTF3A NELFCD ASRGL1 ALPK2 PRADC1 ASNS THYN1 PTN CCDC197 NOM1 MYOF CCDC77 IL17RA YBEY OLA1 ASPHD2 DNLZ DGKA PEX12 HAUS1 MGST3 SMU1 IRAG1 PCK1 COL1A2 NSUN3 IQGAP3 TRERF1 SLC67A1 ZNF619 PAOX STMN3 CFI RAP1GDS1 MCAM EVC FADS1 ARHGEF26 ALDH3B2 RPS6KA2 DYNC1I1 VPS28 MED27 DNAH9 REEP5 PPP1R11 RAD1 TMEM98 UIMC1 ATIC NAGPA ACTMAP ARPC5 ATP6V0A2 DNAJA3 JAGN1 USP25 HLA-DOB CANT1 RHOBTB2 ASH2L H2BC21 SLC48A1 ZNF565 ZNF512 CHCHD5 FBXW5 POLR2G P3H3 GBA1 SIAE VTI1A NIPAL2 OCEL1 SH3BGRL2 RGS4 PYCR3 ETV2 ACIN1 RANBP2 TSPAN15 PDZRN4 TGIF2 TTC12 AK1 LY96 COTL1 SH3GL1 SLC27A3 MAGEH1 SLC47A1 FGD1 TGFB1 NPNT WDR81 CCDC69 ANKRD27 ATE1 TMEM97 CHORDC1 NXF1 TRIM54 PDZD9 TEX264 RAB5B ITPA NADK ID3 SPAG1 SAMD1 PGGHG ERAP1 BCL2L15 MUS81 SSBP2 NUDT13 FAM110C AGFG1 CYP39A1 TMC6 COG2 TSPAN3 DPH2 SAMD12 FGR PUDP TPST2 MYO1G TMEM139 PRCC WDR83 CPNE3 PRMT5 LAYN TPCN1 NXN MID2 CTNNA1 ALDH1A1 P3H2 TPPP3 C15orf61 TM6SF1 RGS8 TBC1D25 TMEM250 ISG20L2 UBOX5 PDGFRL SHB PINK1 FKBP15 PLEKHA4 ALDH5A1 CLN6 UBR1 USHBP1 DOK5 ULK1 SLPI CTSC MEMO1 FOXO3 CENPM PNPO VWA8 TXNDC5 IER3 D2HGDH POLE PARK7 IRF9 LRATD1 MCAT TRAF3IP2 CLTRN IPO11 DNAJC16 MGAM CHRNA9 RIPOR1 C1RL ICA1 MRPS23 BPHL CEACAM16 NNAT PECR RCC1L ZNRD2 P2RY6 EPHA1 GLCCI1 LHPP STEAP3 SCRN2 ALDH16A1 BLVRA CLPP IFNGR2 EMG1 HUNK SHC1 COQ6 ZNF333 PPP1R8 EPB41L4A KLF10 TMEM18 HAPLN4 PRSS8 CASP9 HSPH1 SUCLG1 ASPM COL11A2 NUP88 KLHL30 ZNF143 TCIRG1 CA2 ARL10 AGMO EIF1B CIT ALKBH3 HUS1 MAPKAPK3 TPM2 RBP5 HYPK DTNB UBE4A CDIPT LARP6 KCNB1 ATG16L1 SLC7A6OS CENPS TKT SERPINB1 SCN2B LPIN1 CTNNB1 TFE3 MED10 PAFAH1B3 SLC71A2 SLC39A8 TRAF5 C1orf216 PHYH MLH3 GINS4 LGALS3 PCOLCE LIPE TECPR1 RASGEF1C ADCY4 ECHDC3 MYOG DMAC2 C8orf33 GRIFIN RPN2 RSPH3 REM2 ADGRL3 SF3B2 PLA1A C14orf119 GNPTAB MPST STAT6 PLA2G10 FRRS1L GPX2 CMBL DNPH1 ATXN7L1 GSTA4 CSKMT B3GAT1 CSRNP1 SIRAL1 ORAI3 TES MYBPH LSG1 VIPAS39 GSS RETSAT OCA2 RAD51C DRC3 ZNF365 AP2B1 NPRL3 ARPC1B SERINC2 GPANK1 ERBB3 BFAR PARD3B YJU2 FADS2 FXYD5 DHCR7 TAX1BP3 RDH5 TRIM62 FCN2 RIN3 ABAT FRMD3
Column: 12711_2020_579_MOESM3_ESM.csv--Gene_Name
Caption: The eQTL analysis assessed associations between SNPs and gene expression levels for 401,7**3**  Additional file 3: Table S3. Identified trans-eQTL

Paper: PMC7547458 (part 1 of 2)
